Paper: PMC8169951
Gene lists read by software from the paper's tables and supplementary files (Rummagene). Names were converted to human gene symbols, whatever the organism studied; row order is not kept.

Column: main.nxml--Unnamed_0
Caption: cytometry-based sorting and functional analysis, we stained cells for a number of surface markers (**Table 2**)  Genes upregulated in cluster 3 compared with other clusters tested for cell surface expressionCD48CLEC2DBST2CD164CD47SLC3A2ATP1B3
Genes (7): CLEC2D, CD47, ATP1B3, SLC3A2, CD48, CD164, BST2
